Source: Rummagene, which extracts columns of genes from supplementary tables. Genes are given as human symbols even where the study used another organism, and not in the table's order.

Genes (60): ABCD3 ACACA AGAP1 ARL1 ATP5F1B ATP6AP2 ATP6V1A BAG1 BCAS4 BUD31 CAMTA1 CCDC124 CDV3 COX17 CYB5D2 DCTN2 DDN DICER1 DLG1 EI24 EIF3K EIF4G2 ERO1A FIS1 GINM1 GOLGA7 GRAMD1A HDGFL3 HMGN3 IFIT2 IGF2R INPP5A KLHL2 LAMB1 LMBRD1 LTBP3 MICOS13 NDUFB5 NHP2 NUDT3 OLFML3 PBX1 PCGF2 PCMTD1 PRKAR2A QSER1 RAB1B SART1 SCLT1 SEC14L1 SEZ6 SLC39A10 SSR3 TERF2IP TIMM13 TMEM258 TMSB4X TRAP1 TRIR TSPAN13
Column: media-4.xlsx-Sheet1-Unnamed_15

Genes (14): CAMK2N1 COMMD7 DCAKD ERO1A F10 GRSF1 GTF2A2 HTATSF1 MAFB NONO PRDX6 RNH1 SDCBP UFM1
Column: media-4.xlsx-Sheet1-Table_listing_MDA5_946T_DEGs_found_in_the_various_intersections_of_Fig_3d_Venn_Diagram

Genes (7): EMC10 HUWE1 MARCKSL1 PCSK1N PDZD8 RTRAF SF3B5
Column: media-4.xlsx-Sheet1-Unnamed_19

Genes (18): ACTG1 ARPP19 ATP5MC2 ATP5ME BEX2 C19orf53 FAM222A H1-10 ISCU KRT18 LY6H MT-ATP6 PPDPF REEP5 SPCS1 SRP9 TCF25 XBP1
Column: media-4.xlsx-Sheet1-Unnamed_20

Genes (60): ACAP3 ACP1 ADIPOR2 AKAP11 AKT3 AMPD2 ATP6V1G1 BCOR BEX1 CALM3 CAMSAP2 CCNC CD81 CD99 DMAC2L EEF2 EPS8L2 FAM168B FNTA GCG GOLM2 HEXA HEXB HNRNPDL HSPA1B IDI1 IFI6 ISG15 IWS1 LAMP1 MANF MAP2K2 MED25 MT-CO1 MT-CO2 MT-CO3 MT-ND2 MT-ND4 NHERF2 NOL7 NOP53 OTUD5 PCDHA4 PLCB4 PNRC1 PPP1R9B PRKACB PRKCSH PRPSAP2 PSMD11 RALA ROCK1 STX1A TUBA1B TUSC2 TUSC3 UQCR10 USF2 USP9X VAMP2
Column: media-4.xlsx-Sheet1-Unnamed_21

Genes (6): CNPY3 DPP7 ECHS1 HEPACAM2 MMGT1 PSMD7
Column: media-4.xlsx-Sheet1-Unnamed_22

Genes (33): ABHD16A ATP5IF1 BEX2 CBX6 CFL1 CSNK1E DNAJC5 EIF1 EIF6 GOLM2 HSP90B1 JAZF1 LINGO1 MAGED2 MAPK13 MT-ND5 MTCH1 MYO18A NDUFA5 NDUFB1 NDUFB11 OTUD5 PNRC1 PSMD11 RAD23A REEP5 SCFD1 SLC25A5 SPATA20 SST STT3A TUSC3 UFM1
Column: media-4.xlsx-Sheet1-Table_listing_MDA5_627_DEGs_found_in_the_various_intersections_of_Fig_3d_Venn_Diagram

Genes (13): ASS1 ATP5MC2 BTG2 CCNL2 CD99 DUSP3 EIF1B HEPACAM2 HEXB MAPK3 MT-CO1 SEPHS2 WSB1
Column: media-4.xlsx-Sheet1-Unnamed_28

Genes (33): ACTB ACTG1 ADAR ADCY2 ARL6IP4 ARPP19 ATP6V1G1 C19orf53 CAMK2N1 CD81 ENO2 F10 FUS GRSF1 IARS2 ISCU JUP KIF12 KRT18 LENG8 MT-CO2 NDUFC2 NONO PSMF1 PTMS RNF11 RNH1 RTRAF SERF2 SERPINF2 SRP9 SRPRA UBE2D3
Column: media-4.xlsx-Sheet1-Unnamed_29

Genes (43): ALDH9A1 ANKRD11 ARMCX3 BSG C11orf71 CBS CLK1 CST3 DCAF7 DDRGK1 DMAC2L EIF3J EMC10 FGD4 GCG GNAI2 HOOK1 ITGA3 MANF MARCHF8 MLLT6 NME3 PIP4P2 PLCXD1 PPDPF PSMC2 RNF187 ROCK1 RRBP1 SELENOK SLC39A14 SMAD2 SNRPB2 SPCS1 TBL1X TGOLN2 TIAL1 TIMM8B TMED4 TMEM181 TRIM9 TTC5 ZC3H15
Column: media-4.xlsx-Sheet1-Unnamed_30

Genes (89): ADGRL1 AKAP11 ALDH1A1 APH1A ARRDC3 ARRDC4 ASAH1 ATF3 ATP9A CALCOCO2 CALM1 CCT6A CD276 CHKA CLSTN3 COX4I1 COX6C CYB5R3 DNM2 DUSP1 DUSP10 ECHS1 EIF4A2 EIF4B ELF3 ESD ESYT1 EZR FBXO2 FNIP2 FOS FOXA1 GNG10 GSTP1 GTF2A2 H1-0 HNRNPDL HSP90AB1 ID1 JUN JUND KIF1A LLGL2 LRP11 LY6H MAN1A1 MARCHF6 MEX3D MFAP2 MT-ATP6 MT-CO3 MT-CYB MT-ND3 MTG1 MXRA7 NDFIP1 NDUFV3 NUCB1 OBSL1 P4HB PCSK1N PDIA3 PFN2 PIGT QPRT RAB10 RAP2B RASD1 SHC2 SLC25A46 SPG7 SYT7 TAF10 TASOR TCF25 TIMM9 TM9SF2 TMEM256 TMUB1 TRAF4 TTC3 TUBA1B TUBGCP2 UBL3 UNC5C USP22 WDR74 WNK1 ZFP36
Column: media-4.xlsx-Sheet1-Unnamed_31

Genes (11): CD63 CLU CYSTM1 DPH3 EXOSC4 GNPAT LHPP MANSC1 MMGT1 SLC29A1 TCEAL2
Column: media-4.xlsx-Sheet1-Unnamed_32

Genes (384): ABAT ABL1 ACAP3 ACAT1 ACTR1B ADAM9 AHDC1 AKIRIN1 AKT1 ALDH1A1 ANKRD11 AP1S2 AP2A1 AP3D1 APIP APP ARAP1 ARHGDIA ARHGEF10L ARHGEF7 ARID3A ARL1 ARL5B ARMCX2 ARSD ASAH1 ASMTL ATCAY ATF6B ATP1B1 ATP5F1D ATP5IF1 ATP5MC2 ATP5PD BACE1 BCL2L1 BCL9L BIN1 BRD1 BRD3 BTBD2 C19orf53 C21orf58 CACNA2D1 CALM3 CAND1 CASP3 CBX6 CCDC124 CCDC8 CCDC85B CCDC92 CCNC CCNI CD276 CD46 CD99L2 CDC37 CDC42BPB CELF2 CENPB CERK CHGA CHGB CHLSN CIC CIRBP CISD2 CKAP4 CKB CLCN4 CLTB CNIH4 CNNM2 CNNM3 COBL COMMD7 COPB1 COPE COQ10B CORO1B CORO7 COX16 CXXC4 CYCS DAPK3 DBNL DCTN6 DEAF1 DENND2B DIDO1 DLG5 DMTN DNAJC3 DNAJC6 DNM2 DPH3 DSTN DVL3 EDF1 EEF1A2 EIF3J EIF4A2 EIF4EBP2 EIF4G2 EIF4H EMC10 EPB41L1 EPN1 ERC1 ERLEC1 ERO1B ETFA ETFB EVL FAM3C FASN FASTK FBRS FBRSL1 FH FIBP FNTA FOXK2 FOXN3 FOXP4 FUCA2 FUS GET1 GINM1 GIT1 GLS GNAO1 GOLGA3 GPI GPR173 GPX4 GRAMD4 GSE1 GTF2F1 GTF3C1 H1-0 H2AZ1 HACD2 HADHB HDAC2 HDGF HDLBP HMGCS1 HNRNPA0 HNRNPH2 HNRNPU HSD17B11 HSF1 HSP90AA1 HSPA5 IQSEC1 ISCU ISOC2 ITFG1 ITGB1 ITPK1 KALRN KANSL1 KCNH6 KHNYN KMT2B KMT2D KPNA5 LGALS3BP LLGL2 LMBRD1 LMX1B LRP3 LRPAP1 LRPPRC LRRN2 LSM4 LTBP3 LZTS2 MAF1 MAFB MAGT1 MAML3 MAN1A1 MAN2A2 MANEAL MANF MAP7 MAP7D1 MAPKAPK2 MARCHF4 MARCHF9 MARCKS MAVS MBTPS2 MCF2L MCFD2 MCRIP1 METTL5 MGST2 MICAL1 MICOS10 MINK1 MLST8 MMGT1 MMP24OS MOB1B MOB4 MORC2 MORF4L2 MPC2 MT-CO1 MTA1 MTCH1 MTCL2 MTCL3 MTX2 MXD4 MYBBP1A NCKAP1 NCOR2 NCS1 NDST1 NDUFA6 NDUFB7 NDUFS5 NFASC NHERF1 NKX2-2 NONO NOP53 NSA2 NUCB1 NUCB2 NUDC ONECUT2 OSTC OTUB1 PACS1 PACS2 PAPOLA PARM1 PARP6 PATZ1 PCBP4 PCGF2 PCLO PDIA3 PGLS PIGK PJA2 PLCXD1 PLEKHA6 PNPLA7 POGZ POLR1D POMP PPDPF PPIB PPP1R37 PPP6R1 PRDX3 PRKACA PRKCSH PRR12 PRR14 PRRC2A PSMA4 PSMB1 PSMB5 PSMD3 PSMG1 PTEN PTPN1 PTPRD PTS PTTG1IP PXDN PXN PYGO2 PYURF QPRT R3HDM2 RAB10 RALGDS RAP1GAP2 RBM10 RBM15B RBM42 RBM47 RERE RFK RGL2 RHEB RIMBP2 RNF14 RNF187 RNF40 RUNDC3A RUSF1 RXRA SAR1B SCAMP5 SCAP SCARA3 SCG3 SDHB SDR39U1 SEC11A SEC11C SEC24D SEC61B SEH1L SEPHS1 SERF2 SHARPIN SHC1 SHC2 SLC35B1 SLC35H1 SLC38A10 SMARCA1 SOX4 SPATA20 SPIN3 SPINDOC SPIRE2 SPTBN4 SPTSSB SRCAP SSU72 STK25 STMP1 STRN4 SUPT5H SVIP SYMPK TADA3 TAOK2 TATDN2 TBC1D9B TCEA2 TCEAL2 TCF3 TCP1 TDRP TMED5 TMEM106B TMEM167A TMEM59 TMX1 TNPO2 TOLLIP TPGS1 TRAK1 TRIM2 TRRAP TSHZ1 TSPAN3 TTR TULP4 UBAP2L UBE2D3 UBL5 UBR4 UBXN6 VAC14 VBP1 VDAC1 VEGFB VPS4A WDR59 WSB1 YIPF6 ZBED1 ZC3H7B ZER1 ZNF358 ZNF362 ZNF512B ZNF609 ZNF706 ZSCAN30
Column: media-4.xlsx-Sheet1-Table_listing_MDA5_946T_DEGs_found_in_the_various_intersections_of_Fig_3e_Venn_Diagram

Genes (46): AASDHPPT AGRN ANKS6 ARRDC3 ASNSD1 ATP5F1E ATP6V1B2 CALM1 CCNG2 CEBPZOS CLK1 COPS2 DCUN1D5 EIF1B FAM20C GPRC5C KLHL24 LIN7C MAPK1 NARS1 NDUFS1 NFIC NUFIP2 PLEKHF2 POLR2H PPP3R1 RLIM RRAGD RTL8C SCAF1 SESN1 SESTD1 SRSF3 TMEM70 TOB1 TXNIP UBE2R2 USP14 VEZF1 XIAP YIPF5 YPEL2 YTHDF2 YTHDF3 ZDHHC1 ZNF625
Column: media-4.xlsx-Sheet1-Unnamed_36

Genes (11): ARVCF CMIP FGD1 NIPSNAP3A NME3 PILRB SNRPB2 ST6GALNAC5 TMEM176A TRAPPC9 WWOX
Column: media-4.xlsx-Sheet1-Unnamed_37

Genes (192): ACTG1 ACTR10 ADGRL1 AGO2 AGPAT1 ALCAM AMPD2 APLP1 ARGLU1 ARMCX3 ARRDC4 ATN1 ATP5F1A ATP5MK ATP6AP2 ATP6V0B ATP9A B2M BCAP31 BRD4 BSG C18orf32 C1GALT1C1 C1QL1 CACNA1H CALM2 CAPN1 CASC3 CBFA2T2 CCNG1 CCNL2 CD99 CDC42SE2 CDK16 CELF3 CFL1 CFL2 CHPF CHPF2 CLSTN3 CMTM6 COX6C CRELD2 CST3 CYB5R3 CYP51A1 DCAF8 DDR1 DEGS1 DHX9 DNAJA1 DRAP1 DSG2 DYNLT3 EEF2 EHMT1 EIF1 ELL2 EMC7 ENSA EPCAM ESD FAM234A FBXW4 FDFT1 FXYD6 FZR1 GNAI1 GNAQ GNAZ GNG10 GNS GOLM2 GRIPAP1 H2AJ HACD3 HECTD4 HID1 HINT1 HIPK2 HMGCR HSP90B1 HUWE1 IGFBP5 INPPL1 INSM1 IRGQ ITM2B ITM2C KDELR2 KIF12 KIF1A KIF5C LAMP2 LAMTOR3 LAPTM4A LAPTM4B LENG8 LEPROTL1 LPCAT1 MAL2 MAP2K2 MAPK6 MAPRE3 METAP2 MSMO1 MYH14 MYO18A NDFIP1 NDUFA5 NDUFAB1 NDUFB4 NLK NPC2 NPDC1 NRAS OCIAD1 ODC1 OS9 PBX2 PCED1A PCSK1N PEBP1 PHF2 PKN1 PLD3 PLEKHB2 PLS3 PLXNB2 PMVK POLR2G PPP1R10 PRDX4 PRKAR1A PRPF8 PSAP PSMC2 PSMD10 PTMS PTPRF PTPRN PTPRN2 PTPRS RAB11A RAB14 RAB18 RAB2A RABGGTB RABL6 RAP1A RCN1 RSRP1 RTRAF SAFB2 SAP18 SC5D SCARB2 SDF4 SEC16A SELENON SERINC1 SERPINF2 SH3BGRL SH3GLB1 SKI SLC25A1 SLC25A33 SLC26A11 SNX3 SPPL2A STT3B TAF13 TBL1XR1 TM9SF2 TM9SF3 TMBIM6 TMED7 TOMM5 TRAM1 TSC22D1 TSPAN7 TUSC3 TXNDC17 UBA52 UFM1 ULK1 USF2 WDR13 XBP1 YWHAE ZNF516 ZSCAN18
Column: media-4.xlsx-Sheet1-Unnamed_38

Genes (416): AARS1 ABCE1 ABHD16A ACBD6 ACSL3 ACTL6A ACTR2 ACVR1C ADA2 ADAMTS2 ADRA2A AGO1 AKR1A1 AKT2 ALDH9A1 ALG5 ALKBH5 ANKRD17 ANKRD40 ANXA5 AP2B1 ARCN1 ARF4 ARFGAP3 ARHGEF1 ARL6IP5 ARMC10 ASPHD1 ATAD1 ATP2A2 ATP2B1 ATP2C1 ATP5F1B ATP5F1C ATP5PB ATP6V0E1 ATP6V1A ATP6V1E1 ATP6V1H ATRNL1 AUTS2 BAG1 BASP1 BCCIP BCOR BEX4 BEX5 BLOC1S2 BMPR1A BRSK1 BTBD1 BTF3L4 C15orf61 C2orf68 CACFD1 CADM1 CANX CAPZA1 CCDC120 CCDC47 CCM2 CCPG1 CCT6A CD164 CD47 CD68 CDC123 CDC50A CDH22 CERCAM CHCHD2 CHD3 CHST9 CHURC1 CLN5 CNIH1 COL18A1 COL6A2 COPA COPB2 COPZ1 COX7A2L CPD CPNE3 CREBZF CRMP1 CSDE1 CTSA CTSL CUL4B CUX1 CYRIB DAG1 DARS1 DCAF10 DCAKD DDX1 DDX6 DENND2A DEXI DHRS7 DIP2C DISP3 DKK3 DLD DNAJA2 DNAJB11 DNAJB9 DNAJC4 DNTTIP2 DPY30 DYNLRB1 EDEM1 EGLN1 EIF2A EIF3E EIF3M EIF4A1 EIF4E EIF5 ELOC ELOVL5 ENPP4 ENY2 ERO1A EVI5L FAAP20 FBXW5 FNDC3A GAA GAB2 GCA GCLM GFPT1 GLIS3 GNB1 GNG2 GNL3 GOLGA5 GOLGA8B GOLM1 GPC1 GPKOW GSK3A GSTA4 GSTM3 GTF2H5 GUCD1 HDAC5 HERC2 HIGD1A HIPK3 HMGN3 HNRNPA2B1 HNRNPK HNRNPUL1 HOOK1 HPRT1 HSBP1 HSD17B10 HSPA13 HSPA9 HSPD1 HYOU1 ICMT IDH1 IFIT5 IFNAR1 ILK IMPACT INTS1 INTS11 INTS3 IRAK1 ISOC1 JUNB JUND KIAA2013 KIF3C KLC1 KLF10 KLHL15 KPNA1 KPNA6 KRAS LMO2 LRP5 MAGED2 MAP2K1 MAP3K10 MAP3K12 MAPK1IP1L MAPK4 MAST3 MBD3 MCL1 MCTS1 ME2 METTL9 MEX3D MIB2 MOCS2 MORF4L1 MT-ND4 MTMR6 MVB12A MVD MYL6B NAA15 NAV3 NCKAP5L NCOA4 NDUFA1 NDUFB11 NDUFB3 NDUFB9 NEO1 NFE2L2 NFKBIL1 NHP2 NIBAN2 NKX6-1 NOL11 NR3C1 NSMF NUMBL NUS1 OLA1 OPA1 ORMDL1 PCMT1 PCYT2 PDCD4 PDHB PDIA6 PET100 PFN2 PGRMC2 PIGP PINK1 PITPNM1 PLXNA3 PLXNC1 PMAIP1 POLR2B PPP1CB PPP1R9A PPP2CA PPP2R2A PPP4R3A PPP6C PPP6R2 PPT1 PREPL PRKRA PRPF39 PRPF40A PRSS22 PSKH1 PSMA2 PSMB2 PSME1 PSME4 PSMF1 RAB1A RAB5A RAD21 RAD51D RAP2C RBFOX2 RBL2 RBM23 RBM6 RBM7 RELL1 RFX6 RNF128 RNF2 RPP25 RTN3 S100A11 SAP30L SART1 SCCPDH SCFD1 SCGN SCOC SCYL1 SDC3 SDK2 SEC22B SEC61A1 SEC63 SEL1L SELENOF SELENOI SEMA6A SENP6 SEPTIN5 SF3B5 SFT2D2 SGSM2 SGTA SH3YL1 SLBP SLC17A5 SLC25A11 SLC25A23 SLC2A1 SLC30A7 SLC33A1 SLC35F5 SLC36A4 SLC38A2 SLU7 SMARCA5 SMIM7 SNRPE SNU13 SOAT1 SORBS2 SPATA13 SPINT1 SPTBN1 SRF SRI SRP19 SRP54 SRP72 SRPRB SSR1 SSR3 SST STAT6 STK40 STT3A SURF4 SYT4 SYTL1 TAF7 TAF9 TBL1X TCEAL9 TDP2 TECPR1 TFRC THAP5 TIMM17A TM2D3 TM7SF2 TMED1 TMEM126B TMEM128 TMEM14A TMEM183A TMEM184C TMEM230 TMEM50A TMEM9B TMSB10 TMUB1 TNIK TNKS2 TOMM70 TP53INP2 TPD52L2 TRAF7 TRAPPC4 TRIM41 TRIQK TRMT10C TSNAX TSPAN13 TSPAN17 TTYH3 TUBB3 UBA2 UBB UBE2G1 UBE3A UBE4B UBL3 UBP1 UCP2 UGDH UNC5A UQCRC2 USO1 USP9X VAMP7 VARS1 VIRMA VLDLR VMA21 VMP1 VPS54 WDR24 WDR83OS WSB2 YBX1 YIPF4 YPEL3 YWHAQ ZBTB10 ZBTB20 ZBTB46 ZFHX3 ZFR ZMPSTE24 ZNF146 ZNF260 ZNF428 ZNF639 ZNF652 ZNF783 ZNF791
Column: media-4.xlsx-Sheet1-Unnamed_39

Genes (363): AAMP ABCA2 ABCA3 ABCD3 ABCG1 ACAA1 ACBD5 ACD ACE ACIN1 ACTB ACTN1 ADD3 ADGRG1 ADIPOR1 AFF1 AGA AGAP1 AIG1 ALDH3A2 ALPK3 ANAPC16 ANKRD10 AP1B1 ARID3B ARL2 ARL6IP4 ASAP1 ASB1 ATP2A3 ATP6AP1 ATP6V1D AURKAIP1 BAZ2A BAZ2B BCAM BCAR1 BCAR3 BCL2L2 BCL7C BCL9 BICDL1 BKGD BLTP2 BRD2 BRMS1 BSDC1 BSN C1orf122 C6orf120 CADM4 CADPS CAMK2N1 CAMSAP3 CAMTA2 CAPNS1 CAPZA2 CAPZB CBX4 CCAR2 CCDC28B CCDC6 CCT8 CDIP1 CDIPT CDS2 CEP15 CEP20 CEP350 CHCHD10 CHD4 CHMP1B CILK1 CLASRP CLCN7 CLPP CLPTM1 CNPY3 COA4 COL27A1 COL4A5 COL6A1 COMMD9 CPEB2 CREBBP CRYZ CTBP2 CTBS CTDSP1 CTNNBIP1 CYB5A DAB2IP DAP DCAF7 DCTN1 DDAH1 DMWD DNAJC5 DNASE1L1 DOCK6 DPP4 DRAM2 DTX3 DUSP26 DVL1 DYNC1H1 ECSIT EEF1G EIF6 ELFN2 ELOA EPS8L2 ETS2 EVA1B FAM171A2 FAM177A1 FAM193A FAM219A FAM222A FARP1 FARSA FBLN7 FBXL15 FLCN FLOT2 FLYWCH2 FOXA2 FOXP1 FTH1 GBA1 GGA2 GIGYF1 GNA11 GNG4 GPRASP1 GSTO1 GTPBP6 H1-10 H2BC21 HAGH HAGHL HCFC1R1 HEXIM1 HIRA HNF4A HNRNPA3 HOPX IDUA IGF2BP2 ILF3 IP6K1 IRF2BP1 IRF2BP2 IRX1 IRX2 KCMF1 KDM4B KDM4C KDM5C KDM6B KLHDC2 KLHL36 KTN1 LASP1 LCLAT1 LDB1 LEPR LIN7B LLGL1 LMAN2 LONP1 LRIG1 LUC7L2 MACROH2A2 MAML1 MAN2B2 MAOA MAP6 MAPK3 MAPK8IP1 MAPRE1 MAX MCOLN1 MDH2 METTL26 MGAT4B MID1IP1 MIMS2 MINPP1 MLXIPL MMUT MOV10 MPRIP MROH1 MSI2 MTFR1L MTOR MTSS2 MVB12B MYG1 MYH10 MYO1D NAA60 NADK NALF2 NAT14 NAV1 NBR1 NCALD NCAM1 NCOR1 NDUFV1 NECTIN1 NEUROD1 NFE2L1 NFU1 NKIRAS2 NOL4L NOP14 NR2C2 NR2F6 NUMA1 OCLN PAK2 PAK6 PBX1 PBXIP1 PCBD1 PCDH17 PCGF3 PCNT PDE3B PDK3 PDZRN3 PHF12 PIGQ PIGS PIP4K2B PKIG PLCB4 PLEKHA1 PMF1 POFUT2 POLDIP3 POLR2A POMGNT1 POR PPP1R15B PRCC PRDX6 PROC PRPF19 PRPF31 PSMA7 PTGES2 PTPN23 PUM1 PWWP2A RAB13 RAB17 RAB26 RAD23A REEP2 RETREG2 RGL3 RMND5B RNF10 RNF113A RNF44 RNPEP RNPS1 RTN4RL2 RYR1 SAE1 SAFB SARM1 SAT2 SCD SCMH1 SCRIB SECISBP2 SEPTIN8 SERPINI1 SESN3 SETBP1 SF3A2 SGSM3 SH3BP5L SHB SHISA5 SLC25A39 SLC25A5 SLC29A1 SLC29A4 SLC35E1 SLC35G2 SMARCB1 SMIM30 SND1 SOS2 SOX13 SPATC1L SPG7 SPTBN2 SRPRA STARD10 SUGP2 SUN2 SYP SYPL1 SYT7 SZRD1 TACC2 TBCC TCEAL3 TCN2 TCTN1 TDG TERF2IP TESK1 TFE3 TGOLN2 THAP11 TMA7 TMBIM4 TMEM130 TMEM175 TMEM178B TMEM259 TMEM50B TMEM68 TNR TNRC6A TRIM27 TRIR TSHZ2 TSPAN6 TTC14 TUBA1B TUBB2A TXNDC11 UBE2O UBXN1 UNC80 USP16 USP22 USP34 VAMP2 VEGFA VPS28 VPS39 VPS52 VTA1 VWA5B2 WASHC4 WIPF2 XKR7 YWHAG ZBTB4 ZCCHC3 ZFAND3 ZFP36L2 ZFTA
Column: media-4.xlsx-Sheet1-Unnamed_40

Genes (23): BMI1 CCDC117 CLPX CNEP1R1 DUSP6 GP1BB GTPBP4 HDHD3 HSPA4L LRBA MED10 NAA20 OFD1 PCDH1 PI4KA PLXNA2 RBMX RNF4 SLC44A2 ST3GAL1 UGCG WNT4 ZNF709
Column: media-4.xlsx-Sheet1-Unnamed_41

Genes (69): ABL1 AP1G2 ARMCX3 ATP5PB BCAR1 BTBD1 C12orf75 CACNA2D1 CCNG1 CHD4 CIC CSNK1E EEF2 EIF3H EIF6 EMC10 FBXL3 GATA4 HSP90AA1 IDH1 KLHL42 LUC7L MAL2 MAN1A1 MAPK1 MARCKS MT-ND1 MT-ND6 MTCL3 MYO1C NONO NPC2 PAPOLA PARM1 PLEKHA6 PNISR PPDPF PRDX3 PTPRN2 QPRT RAB2A REEP5 RSRP1 RTN3 SETD5 SLC25A5 SLC30A8 SMIM30 SNRPN SNX3 SPG21 SST STX1A TBL1XR1 TM9SF3 TMED7 TMEM167A TMUB1 TRAM1 TUBGCP2 UBE2D3 UBL3 VASP WDR74 WIZ WNK1 WSB1 XKR7 ZNF638
Column: media-4.xlsx-Sheet1-Table_listing_MDA5_627_DEGs_found_in_the_various_intersections_of_Fig_3e_Venn_Diagram

Genes (10): ACTB AMIGO2 ANAPC13 CPE GABRB3 GNS IFNAR1 MIF PSMD10 RGL2
Column: media-4.xlsx-Sheet1-Unnamed_45

Genes (22): ATP6V1A C18orf32 CLU COX16 EIF1B ELL2 ESD GINM1 HADHB HSD17B4 LIPA MMGT1 MT-CO2 NCKAP1 PFDN5 PRRC2A PSMB4 RNF7 SERINC1 SLC36A4 TM9SF2 TMA7
Column: media-4.xlsx-Sheet1-Unnamed_46

Genes (54): ACTR10 ARGLU1 ARHGEF10L ARID3A ARL6IP4 ATP6AP2 BEX3 CCNL2 CCT6A CEBPZOS COA3 EIF1 EIF3L EIF4A2 ENO2 EPCAM ERLEC1 FOXP4 FUNDC1 FUS GOLM2 GRIPAP1 HSP90B1 ITFG1 KIF12 LAMP2 LAPTM4A LENG8 LINGO1 LLGL2 MORF4L2 NDFIP1 NDUFA5 OCIAD1 PDIA3 PFN2 PJA2 PRAF2 PRDX4 PRKAR1A PTMS RABGGTB RCN1 RNF11 RTRAF SCARB2 SCD SRPRA SSR3 TSPAN3 TUBA1B TUSC3 UBE2R2 UFM1
Column: media-4.xlsx-Sheet1-Unnamed_47

Genes (62): ABCC8 ACVR1C AMPD2 BEX1 BRD3 CAPZA2 CC2D1B CLASRP CNPPD1 COX7A2 CSTB CYP51A1 DBNL DPH3 DSTN EPS8L2 FAM193B FAM3C FDFT1 FLYWCH2 GALNT1 GCG GFPT1 GIPR HSPA1B HSPA4 LMAN1 MED25 MEST MINDY2 MLXIPL MYO9B NKX2-2 NME1 NME2 NOVA2 NRXN1 NUCB2 PCGF3 PILRB PNPLA7 PRPS1 PSMA2 RAB1A RASGEF1B RPN2 RTN4RL1 SAFB2 SLC25A1 SSX2IP TBL1X TCEAL8 TIGD5 TMEM132A TMEM178B TSPAN7 TTC39A TUBA4A UFC1 UQCR11 UQCRFS1 ZNF655
Column: media-4.xlsx-Sheet1-Unnamed_48

Genes (322): ABCA7 ACIN1 ACTR1B ADGRL1 AGPAT1 AKIRIN1 ALPK3 ALYREF ANKLE2 ANKRD10 ANKRD11 ANKRD13D ANO9 AP3D1 APLP1 ARID1B ARL6IP1 ARL6IP5 ARPP19 ARRDC4 ARVCF ARX ASAH1 ATN1 ATP2A3 ATP5IF1 ATP5MK ATP5PD ATP6V0E1 ATRAID BACE1 BCAM BMPR1A BSG BTBD2 BTG2 C1GALT1 CADPS CALM2 CALM3 CAMSAP3 CAMTA2 CAND1 CAPN1 CBFA2T2 CBX4 CDC50A CDCP1 CDH2 CELF3 CELSR3 CFL1 CHERP CHGB CHPF2 CHST9 CLIP2 CLSTN3 CMTM6 CNBP COL27A1 COL6A1 COL6A2 COMMD6 COX6C COX7A2L CPD CSDE1 CST3 CTSD CYB5R3 CYCS DCAF7 DCAF8 DEAF1 DENND4B DICER1 DLG5 DNM2 DPH7 DPP7 DRAP1 DVL1 DVL3 ECH1 ECHDC2 EEF1A2 EGFL7 EGR1 EIF2S3 EIF4E ELF3 ELOB ERO1B FAM199X FAM50A FASN FBRS FBRSL1 FBXO2 FBXW7 FOS FOSB FOXK1 FTL FURIN GAMT GIT1 GLS GNAI1 GNAO1 GNAZ GNG10 GOLGA3 GPATCH2L GSK3B GSTA4 HAPSTR1 HDGF HID1 HINT1 HSBP1 HSPD1 IARS2 IER2 INPPL1 IQSEC1 ITM2C ITPK1 JAZF1 JUNB JUND KCTD12 KDELR2 KIF1A KIFC3 KLHL15 KMT2D L1CAM LAMTOR3 LDHB LGALS3BP LRATD1 LRPAP1 LRRC10B LRRC4B LUC7L3 LY6H LZTS2 MAGED2 MAN2A2 MAPK1IP1L MAPK6 MAPRE1 MARCKSL1 MBTPS2 MCF2L MCFD2 METTL9 MEX3D MICOS10 MIMS2 MMP24OS MOB1B MOCS2 MPC2 MRFAP1L1 MT-ND5 MTCH1 MTCL2 MUS81 MXD4 MYH14 NAA20 NBEAL2 NCOR2 NDST1 NDUFA13 NDUFB4 NECTIN2 NECTIN3 NFE2L1 NHSL3 NIBAN2 NOAZFP NOP53 NPDC1 NPHS1 NRCAM NSA2 NUCB1 NUDC OTUB1 OXCT1 P4HA2 PABPC1L PBXIP1 PCED1A PCSK1N PDE3B PEBP1 PHC2 PHF12 PHF2 PI4KA PIGQ PIGX PKN1 PLD3 PLPPR5 PNRC1 POGZ PPL PPP1R9B PPP3R1 PRDX2 PROC PSAP PSMC2 PSMG2 PTPRN R3HDM4 RAB10 RAB11A RAB4A RAD23A RAP1A RAP1GAP2 RAP2B RBM39 RBM47 RBM6 RFK RFX6 RLIM RNF128 ROMO1 RRBP1 RTN4RL2 SAFB SAP18 SC5D SCAMP5 SCFD1 SCG3 SCOC SDF4 SEC11A SEC11C SERF2 SERPINI1 SEZ6L2 SF3B3 SGPP2 SH3GLB1 SH3YL1 SLC22A17 SLC25A33 SLC25A46 SLC29A4 SLC35F5 SLC38A10 SLC8A2 SMARCB1 SMIM19 SNX1 SPG7 SPINDOC SPOCK3 SPOPL SPPL2B SPTLC2 SPTSSB SRCAP SRF SRP9 SRSF3 STK11 STMP1 STRIP1 SUGP2 SYMPK SYT7 TAF13 TAF9 TBC1D9B TCF25 TCP1 TCTN1 TDP2 TGOLN2 TMEM129 TMEM175 TMEM37 TMEM59 TMTC1 TOB1 TPD52L2 TSC22D1 TSPAN6 TSPYL4 TTR TXNIP TZMP1 UBR4 UBXN6 UNC13A UNC5C USF2 VBP1 VIL1 WASL WFS1 XIAP YIPF3 YIPF6 YTHDF3 ZC3H7B ZFP36 ZKSCAN1 ZNF516 ZNF821
Column: media-4.xlsx-Sheet1-Unnamed_49

Genes (18): ACTG1 APLP2 ATP5F1B ATP5ME CUL3 CXXC5 DYNC1I2 HACD3 LAPTM4B LBR LTAP1 MAN2A1 MT-CO1 PCMT1 PPIB PSIP1 TERF2IP TUBGCP6
Column: media-4.xlsx-Sheet1-Unnamed_50

Genes (1148): AAMP ABCA2 ABCA3 ABCA7 ABCD3 ABCG1 ABHD12 ABHD14A ACAA1 ACBD5 ACD ACE ACHE ACIN1 ACO1 ACTB ACTN1 ACTR1B ADD3 ADGRG1 ADGRL1 ADIPOR1 ADPRS ADRM1 AFF1 AFF4 AGA AGAP1 AGFG1 AGPAT1 AGT AHR AIG1 AKAIN1 AKAP11 AKIRIN1 ALDH1A1 ALDH2 ALDH3A2 ALPK3 ALYREF AMACR ANAPC16 ANKLE2 ANKRD10 ANKRD11 ANKRD13D ANKS1A ANO9 ANXA10 AP1B1 AP1M1 AP2A2 AP3B1 AP3D1 APH1A APLP1 APOBEC3F APPL2 ARAF ARF1 ARF4 ARF6 ARFGAP1 ARFGAP2 ARFGAP3 ARFGEF2 ARFGEF3 ARID1B ARID3B ARL15 ARL2 ARL5B ARL6IP1 ARL6IP4 ARL6IP5 ARL8A ARMCX2 ARPP19 ARRDC3 ARRDC4 ARVCF ARX ASAH1 ASAP1 ASB1 ASPH ATF3 ATF4 ATF7IP ATN1 ATOX1 ATP1B1 ATP2A3 ATP5IF1 ATP5MK ATP5PD ATP5PF ATP6AP1 ATP6V0E1 ATP6V1D ATP9A ATRAID AURKAIP1 BACC1 BACE1 BAK1 BAZ2A BAZ2B BCAM BCAR1 BCAR3 BCL2L1 BCL2L2 BCL6 BCL7A BCL7B BCL7C BCL9 BICDL1 BIK BKGD BLTP2 BMERB1 BMF BMP5 BMPR1A BRD2 BRI3 BRMS1 BSDC1 BSG BSN BTBD2 BTG2 C11orf58 C12orf75 C14orf132 C1GALT1 C1orf122 C3orf52 C6orf120 CADM4 CADPS CALCOCO2 CALM1 CALM2 CALM3 CAMK2N1 CAMSAP3 CAMTA2 CAND1 CAPN1 CAPNS1 CAPZA2 CAPZB CARHSP1 CASK CBFA2T2 CBX4 CBX6 CCAR2 CCDC28B CCDC6 CCDC9 CCDC92 CCT6A CCT8 CD200 CD276 CD47 CD99L2 CDC34 CDC37 CDC42EP3 CDC50A CDCP1 CDH2 CDIP1 CDIPT CDK18 CDS2 CELF1 CELF3 CELSR3 CEP15 CEP20 CEP350 CEP63 CFL1 CGN CHCHD10 CHD2 CHD4 CHERP CHGB CHKA CHMP1B CHPF2 CHST9 CILK1 CKB CLASRP CLCN7 CLIP2 CLOCK CLPP CLPTM1 CLPTM1L CLSTN1 CLSTN2 CLSTN3 CMIP CMTM3 CMTM6 CNBP CNIH1 CNIH2 CNPPD1 CNPY3 COA4 COL27A1 COL4A5 COL6A1 COL6A2 COMMD6 COMMD9 COQ9 COX10 COX4I1 COX7A2L COXFA4L3 CPD CPEB2 CPQ CPSF2 CREBBP CRK CRYBA2 CRYZ CSDE1 CSRP1 CST3 CTBP2 CTBS CTDSP1 CTNNBIP1 CTNND1 CTNND2 CTSD CTSZ CXCL16 CYB561 CYB5A CYB5B CYB5R3 CYCS CYTH3 DAB2IP DAGLA DAP DCAF5 DCAF7 DCP1A DCTN1 DDAH1 DDRGK1 DDX23 DEAF1 DENND4B DHCR7 DICER1 DKK3 DLG5 DMWD DNAJA3 DNAJC5 DNALI1 DNASE1L1 DNASE2 DNTTIP1 DOCK6 DOK6 DPF2 DPH7 DPP4 DPP7 DRAM2 DRAP1 DSG2 DSP DTX3 DUSP1 DUSP10 DUSP26 DVL1 DVL3 DYNC1H1 DYNLL2 DYNLT1 E2F4 ECH1 ECHDC2 ECHS1 ECSIT EDEM2 EEF1A2 EEF1G EFR3A EGFL7 EGR1 EIF2S3 EIF4A2 EIF4E EIF6 ELAPOR1 ELF3 ELFN2 ELK4 ELOA ELOB EMC9 EP300 EPS8L2 ERBB3 ERG28 ERGIC2 ERGIC3 ERO1B ERP44 ERRFI1 ESD ESYT1 ETS2 EVA1B EWSR1 EZR F10 FADS1 FAM171A2 FAM174B FAM177A1 FAM193A FAM199X FAM219A FAM222A FAM234A FAM50A FAM53C FARP1 FARSA FASN FBLN7 FBRS FBRSL1 FBXL15 FBXO2 FBXW7 FGD4 FGFR2 FLCN FLOT2 FLYWCH2 FNIP2 FOS FOSB FOXA1 FOXA2 FOXP1 FOXP4 FTH1 FTL FURIN FXR1 FXYD3 G3BP2 GAMT GBA1 GCG GGA2 GIGYF1 GIT1 GLA GLRA3 GLS GLUD1 GLUL GLYATL1 GMDS GMPPB GNA11 GNAI1 GNAO1 GNAZ GNG10 GNG4 GNL3 GOLGA3 GOLT1A GOPC GPATCH2L GPBP1L1 GPKOW GPR142 GPRASP1 GPRC5C GPRIN1 GSK3B GSN GSTA4 GSTK1 GSTO1 GSTP1 GTF2A2 GTF2F1 GTPBP6 GUK1 H1-0 H1-10 H1-2 H2BC21 HAGH HAGHL HAPSTR1 HCFC1R1 HDGF HDGFL3 HEPACAM2 HES1 HES4 HEXIM1 HID1 HINT1 HIRA HMG20A HMGCS1 HNF4A HNRNPA3 HNRNPDL HOPX HSBP1 HSD17B10 HSP90AB1 HSPD1 HTATIP2 HYAL2 IARS2 ID1 ID3 ID4 IDUA IER2 IFITM2 IGF2BP2 IGFBP3 IGSF8 ILF2 ILF3 INPPL1 IP6K1 IQSEC1 IRF2BP1 IRF2BP2 IRX1 IRX2 ISG20 ITGB5 ITM2C ITPK1 JAZF1 JPT2 JUN JUNB JUND JUP KANSL1 KANSL3 KCMF1 KCTD12 KCTD16 KCTD2 KDELR2 KDM2A KDM4B KDM4C KDM5C KDM6B KHSRP KIAA0513 KIF1A KIF5B KIFC3 KLF4 KLHDC2 KLHL15 KLHL36 KMT2D KTN1 L1CAM LAMP1 LAMTOR3 LASP1 LATS1 LCLAT1 LDB1 LDHB LEMD2 LENG8 LEPR LGALS3BP LGALSL LIMD1 LIN7B LLGL1 LLGL2 LMAN2 LONP1 LOXL4 LPCAT1 LPIN2 LRATD1 LRCH4 LRIF1 LRIG1 LRIG3 LRP10 LRP11 LRPAP1 LRRC10B LRRC4B LRSAM1 LSS LUC7L2 LUC7L3 LURAP1L LY6H LZTS2 MACROH2A2 MAD2L1BP MAF MAGED2 MAL2 MAML1 MAN1A1 MAN2A2 MAN2B2 MANF MAOA MAP2K7 MAP3K15 MAP4 MAP6 MAPK1IP1L MAPK3 MAPK6 MAPK8IP1 MAPK8IP3 MAPRE1 MARCHF6 MARCKSL1 MAT2A MAX MBTPS2 MCF2L MCFD2 MCOLN1 MDH2 MDM4 MED1 METTL26 METTL9 MEX3C MEX3D MFAP2 MGAT4B MICOS10 MID1IP1 MIMS2 MINPP1 MITF MKNK2 MLF2 MLXIPL MMGT1 MMP24OS MMUT MOB1B MOCS2 MOGS MOV10 MPC2 MPDU1 MPRIP MRFAP1L1 MROH1 MSANTD4 MSI2 MT-ATP6 MT-CO3 MT-CYB MT-ND3 MT-ND4L MT-ND5 MTCH1 MTCL2 MTDH MTFR1L MTG1 MTHFR MTOR MTSS2 MUC3A MUL1 MUS81 MVB12B MVK MXD4 MXRA7 MYG1 MYH10 MYH14 MYO16 MYO1D NAA20 NAA60 NADK NALF2 NAT14 NAV1 NBEAL2 NBR1 NCALD NCAM1 NCKAP5L NCOR1 NCOR2 NDFIP1 NDST1 NDUFA13 NDUFB4 NDUFS4 NDUFV1 NDUFV3 NECAP1 NECTIN1 NECTIN2 NECTIN3 NEFM NEGR1 NEUROD1 NFATC4 NFE2L1 NFE2L2 NFU1 NGDN NHSL3 NIBAN2 NINJ1 NKIRAS2 NLGN2 NNT NOAZFP NOL4L NOP14 NOP53 NOVA2 NPDC1 NPHS1 NPLOC4 NR1D2 NR2C2 NR2F6 NRBP1 NRCAM NREP NSA2 NSD1 NSDHL NSF NSG2 NSMCE3 NUCB1 NUDC NUDCD3 NUMA1 OBSL1 OCLN OGFOD3 OTUB1 OXCT1 P2RX4 P3H3 P4HA2 P4HB PABPC1L PAK2 PAK6 PALLD PBX1 PBXIP1 PCBD1 PCDH17 PCED1A PCGF3 PCGF5 PCNT PCSK1N PDE3B PDE4D PDIA3 PDK3 PDLIM4 PDXK PDZD2 PDZRN3 PEA15 PEBP1 PEX19 PFN2 PGAP3 PHC2 PHF1 PHF12 PHF2 PI4KA PIGQ PIGS PIGT PIGX PIK3AP1 PIP4K2B PITPNA PKIG PKN1 PLCB1 PLCB4 PLD3 PLEKHA1 PLEKHG6 PLEKHM2 PLIN3 PLPP3 PLPPR5 PLXND1 PMF1 PNRC1 PNRC2 POFUT1 POFUT2 POGK POGZ POLDIP3 POLR2A POM121 POMGNT1 POR PPIC PPL PPP1CB PPP1R15B PPP1R37 PPP1R9B PPP3R1 PPP4C PRADC1 PRCC PRDX2 PRDX4 PRDX5 PRDX6 PRKCE PRKD1 PROC PRPF19 PRPF31 PRPF38A PRRC2A PRSS8 PSAP PSMA4 PSMA7 PSMC2 PSMC4 PSMD13 PSMD7 PSMF1 PSMG2 PSPC1 PTGES2 PTK2B PTPA PTPN1 PTPN23 PTPRN PUM1 PWWP2A PXK QPRT QRICH1 QSOX1 R3HDM4 RAB10 RAB11A RAB13 RAB17 RAB26 RAB4A RAD23A RANGAP1 RAP1A RAP1GAP2 RAP2B RAP2C RASD1 RASGRF1 RAVER1 RBM10 RBM39 RBM42 RBM47 RBM6 RBP1 RDH11 REC8 REEP2 RELL1 RELN RENBP RETREG2 RFK RFX6 RGL3 RGS3 RGS4 RHOB RHOG RLIM RMND5B RNF10 RNF113A RNF114 RNF128 RNF31 RNF4 RNF40 RNF44 RNF8 RNPEP RNPS1 ROCK2 ROMO1 RRBP1 RRP36 RTF1 RTN3 RTN4RL2 RUFY3 RYR1 S1PR2 SACK1B SACK1F SAE1 SAFB SAP18 SAP30BP SARM1 SAT1 SAT2 SC5D SCAMP2 SCAMP5 SCD SCFD1 SCG2 SCG3 SCMH1 SCN3B SCOC SCP2 SCRIB SDF4 SDHB SEC11A SEC11C SEC14L1 SEC24C SEC62 SECISBP2 SELENOK SEPTIN8 SERF2 SERPINA10 SERPINE2 SERPING1 SERPINH1 SERPINI1 SERTAD2 SESN3 SETBP1 SEZ6L2 SF3A2 SF3B3 SFXN1 SGPP2 SGSM3 SGTA SH3BP5L SH3GLB1 SH3RF1 SH3RF2 SH3YL1 SHB SHC1 SHC2 SHISA5 SIN3A SLC22A17 SLC25A11 SLC25A33 SLC25A39 SLC25A46 SLC25A5 SLC26A11 SLC29A1 SLC29A4 SLC35B1 SLC35E1 SLC35F5 SLC35F6 SLC35G2 SLC38A10 SLC3A2 SLC41A3 SLC43A3 SLC7A8 SLC8A2 SMAD2 SMARCA2 SMARCB1 SMARCD1 SMCR8 SMIM19 SMIM30 SMTN SND1 SNRPC SNX1 SNX6 SOS2 SOX13 SPATC1L SPECC1L SPG7 SPINDOC SPINT1 SPOCK3 SPOPL SPPL2B SPRYD3 SPTBN2 SPTLC2 SPTSSB SRCAP SREBF2 SRF SRP68 SRP9 SRPRA SRSF3 SSR2 SSTR2 ST14 ST6GALNAC6 STAP2 STARD10 STK11 STMP1 STRIP1 STRN4 STX1A STXBP1 SUGP2 SUN2 SUSD6 SYMPK SYP SYPL1 SYT4 SYT7 SYVN1 SZRD1 TACC2 TAF10 TAF13 TAF9 TASOR TBC1D17 TBC1D9B TBCC TCEAL3 TCN2 TCP1 TCTN1 TDG TDP2 TENT5C TERF2IP TESK1 TFE3 TGFBR2 TGOLN2 THAP11 THUMPD1 TIMM9 TIMP2 TIPARP TM2D3 TM4SF4 TM9SF1 TM9SF2 TM9SF4 TMA7 TMBIM4 TMED1 TMED5 TMED9 TMEM11 TMEM123 TMEM129 TMEM130 TMEM167B TMEM175 TMEM178B TMEM179B TMEM185A TMEM248 TMEM256 TMEM259 TMEM37 TMEM50B TMEM59 TMEM63C TMEM68 TMEM8B TMEM9 TMTC1 TMUB1 TMX1 TNR TNRC6A TOB1 TP53INP1 TPD52L2 TPM1 TPP1 TRAF4 TRAK1 TRIM24 TRIM26 TRIM27 TRIR TSC22D1 TSHZ2 TSPAN6 TSPAN7 TSPYL1 TSPYL4 TTC14 TTC3 TTR TUBA1B TUBB2A TUBGCP2 TUFT1 TUSC3 TXNDC11 TXNDC15 TXNIP TZMP1 UBAP1 UBE2G2 UBE2H UBE2O UBL3 UBR4 UBXN1 UBXN2A UBXN6 UCK1 UCP2 UNC13A UNC5C UNC80 USF2 USP16 USP22 USP34 UTP6 VAMP2 VBP1 VEGFA VEGFB VHL VIL1 VMA12 VMP1 VPS25 VPS28 VPS39 VPS4A VPS52 VSTM2L VTA1 VWA5B2 WASHC4 WASL WDR74 WDR82 WEE1 WFS1 WIPF2 WNK1 XIAP XKR7 YEATS2 YIPF3 YIPF6 YJU2 YPEL5 YTHDF3 YWHAG YY1AP1 ZBTB10 ZBTB20 ZBTB4 ZC3H7B ZCCHC3 ZFAND3 ZFP36 ZFP36L2 ZFTA ZKSCAN1 ZMIZ2 ZNF264 ZNF516 ZNF592 ZNF609 ZNF821
Column: media-5.xlsx-Sheet1-Table_listing_log2_Fold_Change_FC_for_unique_α_cell_DEGs_depicted_in_Fig_3f_heatmap

Paper: PMC12776413 (part 9 of 14)
